Source: Rummagene, which extracts columns of genes from supplementary tables. Genes are given as human symbols even where the study used another organism, and not in the table's order.

Genes (13): FSHR F8 ABCC6 HTR2C PKD1 MLH1 PRSS1 SOX9 SBDS CRYBB2 BRCA1 CBS CFH
Column: CFG2009-761512.nxml--Gene_1
Caption: In Tables 4 and **5**  Gene Conversion Diseases/Disorders Part 2PKD1BRCA1PRSS1D6S347ABCC6NEMO/LAGE2SBDSFSHRDAZ genesF8SOX9MJD/SCA3CYPB112HTR2CLCR22-2MLH1CFHCBSCRYBB2

Paper: PMC2817553
